Source: Rummagene, which extracts columns of genes from supplementary tables. Genes are given as human symbols even where the study used another organism, and not in the table's order.

Genes (26): PTGS2, SERPINA1, NLRP12, BCL6, PROK2, IL1A, IRAK2, MASP1, OSMR, HDAC4, CXCL11, S100A12, ALOX5AP, CD46, FPR2, NFKB1, PLA2G4C, RIPK2, B4GALT1, CXCL2, TNFAIP6, NMI, IL18RAP, IDO1, CALCA, S100A8
Column: v1.xml-TABLE_2-Gene_ID

Paper: PMC7087484
